Gene lists read by software from the paper's tables and supplementary files (Rummagene). Names were converted to human gene symbols, whatever the organism studied; row order is not kept.

Genes (101): ABCA6, ADAM9, ADAMTS9, ADGRF4, ALDH6A1, ALPK2, ANKRD22, ANTXR2, AREG, ARHGAP26, ASPN, ATXN1, BCAN, BCL10, BMP2, C1R, C1S, CALML4, CCDC85B, CCNA1, CD55, CDIN1, CEMIP, CENPT, CFI, CHD9, CITED2, CST3, CXCL2, CYP1A1, DAPP1, DAW1, DHRS2, DOCK4, EGLN3, EHBP1L1, ERBB3, FAXDC2, FBXO32, FGFBP1, FIG4, FNDC3A, FST, FUT8, FYB1, GBP2, GLB1L, IL40, KLHDC8B, KLK10, LHFPL2, LURAP1L, MALT1, MAP3K8, MORF4L2, MTMR11, NLRC5, P2RX4, PAPPA, PCDHB14, PPIF, PRDM8, PSD3, ROBO4, S100A7, S1PR1, SAMD9L, SERPINA3, SERPINB3, SLC16A2, SLC22A23, SLC25A36, SLC28A3, SLC35D1, SLITRK5, SOD2, SP140L, SPRR1A, SPRR1B, SPRR3, SPRY4, SPX, SRD5A3, SREBF1, SRGN, ST14, TCP11L2, TFPI, THAP11, TMC6, TMTC2, TNC, TNFSF10, TNS1, WDR59, WSB1, ZC3H12A, ZGRF1, ZHX2, ZMIZ1, ZNF608
Column: oncotarget-06-3709-s002.xlsx-Sheet1-Unnamed_1
Caption: control MCF10A cells. One hundred and fifty genes were downregulated by overexpression of miR-221 (**Supplementary Table 1**)

Paper: PMC4414148
